Paper: PMC7298769
Gene lists read by software from the paper's tables and supplementary files (Rummagene). Names were converted to human gene symbols, whatever the organism studied; row order is not kept.

Column: giaa068.nxml--No
Caption: reusability, reproducibility, and workflow execution. A summary of the comparison is presented in Table **1**  Comparison of Watchdog with 4 other commonly used WMSsF1F2F3F4F5F6F7F8F9F10F11F12F13F14F15
Genes (10): F2 F9 F5 ATP5PF F3 F11 F8 F7 F10 F12
